Paper: PMC11334828
Gene lists read by software from the paper's tables and supplementary files (Rummagene). Names were converted to human gene symbols, whatever the organism studied; row order is not kept.

Column: main.nxml-Table_2-Unnamed_0
Genes (19): CCL11 CCL2 CD274 CD8A CDCP1 CSF1 CXCL1 CXCL10 CXCL6 CXCL9 IL13 IL5 OSM SIRT2 STAMBP SULT1A1 TNFRSF11B TNFSF11 TNFSF14

Column: mmc1.pdf-4-TRAIL
Genes (30): ARTN CCL19 CCL25 CCL3 CCL4 CCL8 CD40 CD5 CSF1 CXCL6 FGF19 IL10RA IL10RB IL12B IL2 IL20RA IL2RB IL33 IL5 KITLG LIF LIFR NRTN NTF3 SLAMF1 TNFRSF11B TNFRSF9 TNFSF11 TNFSF12 TSLP
